Gene lists read by software from the paper's tables and supplementary files (Rummagene). Names were converted to human gene symbols, whatever the organism studied; row order is not kept.

Genes (11): PRRT2, TMEM233, TMEM91, TRARG1, IFITM2, IFITM1, PRRT1, IFITM5, SYNDIG1, SYNDIG1L, IFITM3
Column: pone.0031961.s001.xls-Sheet1-Gene_symbol
Caption: annotated IFITM homologues from full bacteria proteome sets spread over seven different phyla (See **table S1**)  This is a record of all identified Dispanins together with their accession numbers, nomenclature and species belonging.(XLS)  Click here for additional data file

Paper: PMC3282796
